Paper: PMC12686051
Source: Rummagene, which extracts columns of genes from supplementary tables. Genes are given as human symbols even where the study used another organism, and not in the table's order.

Column: 41419_2025_8224_MOESM8_ESM.xlsx-Sheet1-Gene
Genes (37): SOX9 KMT2A ZFP64 FOXF1 ETV1 MYC RUNX1 IRF8 FOXC1 TP53 CDK9 TRPS1 CDK7 SKP2 FOXM1 SNAI2 HDAC2 EN1 PDGFRA DOT1L CDK13 FOSL2 CDK8 TBX2 KLF5 PPP1R15A ZMYND8 CDK12 HDAC1 CDK19 YAP1 RUNX2 MEF2D BRD4 MED1 SOX2 TP63
